Paper: PMC7898675
Source: Rummagene, which extracts columns of genes from supplementary tables. Genes are given as human symbols even where the study used another organism, and not in the table's order.

Column: fphar-11-580978.nxml--Gene_Name
Caption: cancer were obtained, and the information of potential targets (degree ≥5) are listed in **Table 1**  Information of potential targets of AR in the treatment of lung cancer (degree ≥ 5)ESR2CDK1CDK2CYP19A1CATESR1EGFRARIL2ABCB1HSP90AA1PARP1TOP1KDRSRCABCG2MAPK14MMP2METALOX5MMP3MMP9TYMSIGF1RTERTCYP1B1CHEK1MCL1PIK3CGPRKCAPTGS2F2MMP1ABL1ALKFGF2STAT3VDRVEGFAAKT1MTORPIK3CAPLK1HMOX1CYP2D6PPARGCDK6ABCC1AURKALGALS3PLGMPOPIK3CBCASP3PIK3R1SLC2A1BCL2L1NTRK1ADRB2TLR9TNFHDAC1BADMMP7TYMPJAK2ITGB1CDK4MDM2TOP2APGRBRAFPTK2AHRDAPK1
Genes (75): ALK, CDK6, MMP1, F2, SRC, PIK3R1, ADRB2, PRKCA, NTRK1, TOP2A, PLK1, PTK2, AHR, ESR1, CDK2, CYP19A1, CASP3, BCL2L1, VDR, MMP3, PGR, PARP1, TLR9, MPO, ALOX5, KDR, JAK2, TOP1, IL2, MDM2, BRAF, VEGFA, STAT3, PIK3CA, PTGS2, MCL1, MMP2, CHEK1, ABCC1, MAPK14, IGF1R, MET, PIK3CG, TNF, CDK4, HSP90AA1, FGF2, LGALS3, ABL1, AKT1, TYMP, CDK1, AURKA, CAT, HDAC1, PLG, ESR2, MTOR, TERT, AR, SLC2A1, PIK3CB, HMOX1, BAD, ITGB1, CYP2D6, MMP9, ABCB1, TYMS, EGFR, PPARG, DAPK1, CYP1B1, ABCG2, MMP7
